Gene lists read by software from the paper's tables and supplementary files (Rummagene). Names were converted to human gene symbols, whatever the organism studied; row order is not kept.

Genes (10): ARHGAP12, ASPH, CAMSAP1, CYP24A1, HIPK3, ME1, MIB1, MTCL1, PTGR1, ZKSCAN1
Column: mmc1.docx-3-geneID
Caption: Supplementary material

Paper: PMC6412851
